Source: Rummagene, which extracts columns of genes from supplementary tables. Genes are given as human symbols even where the study used another organism, and not in the table's order.

Genes (18): C3, C3AR1, ARG1, C4A, AGER, BIRC2, BCL2L1, C1QA, BCL6, ATF2, C1S, ALOX12, C1QB, ALOX5, C1R, AREG, C2, ALOX15
Column: ADHM-12-2202271-s001.pdf-2-Probe_Name

Genes (26): CCR3, CCL17, CCL20, CCL23, CCL3, CCR2, C8B, C9, CCL5, CCL7, CCL22, CCL24, CCL11, CCL2, CCL19, CCL8, CCL16, C6, C7, CCL13, CCR7, CCL21, CCR1, C8A, CCR4, CCL4
Column: ADHM-12-2202271-s001.pdf-3-C5

Genes (20): CD55, CSF1, CREB1, CXCL2, CRP, CSF3, CFB, CFL1, CDC42, CD86, CXCL10, CXCL3, CD40, CEBPB, CFD, CSF2, CD4, CD40LG, CXCL1, CXCL5
Column: ADHM-12-2202271-s001.pdf-4-CD163

Genes (19): GNGT1, DDIT3, GNAQ, CXCL9, CXCR4, GNB1, DEFA1, FLT1, FOS, HDAC4, GRB2, CXCR2, ELK1, HIF1A, DAXX, FASLG, GNAS, CXCR1, FXYD2
Column: ADHM-12-2202271-s001.pdf-5-CXCL6

Genes (21): IFIT2, IL11, IL10RB, IFIT3, HSPB2, IL12A, IFNG, IL10, IFIT1, IL12B, IFNA1, IFI44, HRAS, HMGB2, IL15, HMGB1, HSH2D, IFNB1, HMGN1, IL13, HSPB1
Column: ADHM-12-2202271-s001.pdf-6-HLA-_DRA

Genes (26): IL2, IRF5, IL18, IL7, IL9, IL1A, IL22, IL21, IL5, IRF3, IL1RAP, IRF1, IL23R, IL18RAP, IL6R, ITGB2, IL6, IRF7, IL23A, IL1RN, IL3, CXCL8, IL1B, IL22RA2, IL4, IL1R1
Column: ADHM-12-2202271-s001.pdf-7-IL17A

Genes (12): MAPK1, MAFG, LIMK1, LTB, LY96, KNG1, LTB4R, LTB4R2, LTA, MAFF, MAFK, KEAP1
Column: ADHM-12-2202271-s001.pdf-8-JUN

Genes (17): MRC1, MBL2, MMP3, MEF2A, MAX, MYC, MMP9, MYL2, MX2, MKNK1, MEF2D, MEF2C, MASP1, MX1, MYD88, MAPK8, MASP2
Column: ADHM-12-2202271-s001.pdf-9-MAPK3

Genes (20): OXER1, PRKCA, NFKB1, OASL, PTGER4, PLCB1, PTGER1, NOD1, NOD2, PRKCB, NFE2L2, NOS2, PTGER3, PDGFA, NR3C1, NLRP3, PTGER2, NOX1, PTGDR2, OAS2
Column: ADHM-12-2202271-s001.pdf-10-NFATC3

Genes (15): RELB, STAT1, PTGS1, RELA, SHC1, RIPK2, ROCK2, RAC1, PTGS2, PTGIR, RIPK1, RHOA, SMAD7, RAF1, PTK2
Column: ADHM-12-2202271-s001.pdf-11-PTGFR

Genes (21): TLR9, TLR7, TCF4, TOLLIP, TLR2, TLR3, TLR6, TGFB2, TRAF2, TRADD, TGFB3, TLR8, TBXA2R, TLR4, TNF, TGFB1, TLR5, TREM2, STAT3, TLR1, TGFBR1
Column: ADHM-12-2202271-s001.pdf-12-STAT2

Genes (26): CXCL2, PRKCB, CXCL6, CXCL5, TNFAIP3, IL23A, IL1RN, MAP2K1, CSF3, CXCL1, NOD2, TLR2, MX2, OASL, IL6, CXCL3, IFI44, CXCL8, OAS2, CSF2, IL1B, IRF7, CCL20, MX1, IL11, PLA2G4A
Column: ADHM-12-2202271-s001.pdf-14-WT_IL-1β

Genes (8): MX2, CXCL6, OAS2, CXCL1, CXCL8, IFI44, CXCL2, MX1
Column: ADHM-12-2202271-s001.pdf-14-KO_IL-1β

Genes (10): C3, MAFF, PTGS2, TNFSF14, CCR3, CCR4, CCL2, IL1A, IFIT1, CFB
Column: ADHM-12-2202271-s001.pdf-15-C1QA

Paper: PMC11468558
